Paper: PMC3287866
Source: Rummagene, which extracts columns of genes from supplementary tables. Genes are given as human symbols even where the study used another organism, and not in the table's order.

Column: 1753-6561-5-S9-S30.nxml--Gene
Caption: tested each SNP using MQLS within family data. The result is shown in Table **2**  Comparison of family data with collapsing and family data without collapsingVEGFAVEGFCSIRT1VLDLRSREBF1PIK3R3PLATFLT4
Genes (8): FLT4, PIK3R3, PLAT, SIRT1, SREBF1, VEGFA, VEGFC, VLDLR
